Paper: PMC7669624
Source: Rummagene, which extracts columns of genes from supplementary tables. Genes are given as human symbols even where the study used another organism, and not in the table's order.

Column: fcvm-07-582399.nxml--Gene_symbol
Caption: Nine of the 36 DEGs showed significant differential expression between SARS-CoV-2 and mock-infected cells (**Table 3**)  List of genes significantly altered in human-induced pluripotent stem cell-derived cardiomyocytes infected with SARS-CoV-2 in vitro extracted from (GSE150392) datasetNDUFA4NDUFB7MRPS11HIKESHICHD9MTF2RORAMYCETS1
Genes (36): RORA FBXO38 SON DEDD DICER1 AHNAK CHD9 ZDHHC3 ETS1 MRPS11 USP33 TTC1 SLC35A2 IFT52 SPAG9 TRRAP COXFA4 MYC HIKESHI NDUFB7 DERL2 AQR GADD45GIP1 PDCD10 ERCC1 RPS29 TXNL1 PRMT2 AFTPH OSBPL8 LGALS8 MTF2 RPS15A OGT PUS3 CNPY2

Column: fcvm-07-582399.nxml--Gene
Genes (9): MTF2 RORA COXFA4 NDUFB7 MRPS11 ETS1 HIKESHI CHD9 MYC

Column: Table_1.docx-0-Gene_Symbol
Caption: cells. Details of peak expressions for each DEG in different cells is provided in **Supplementary Table**  Click here for additional data file
Genes (10): CHD9 OGT TXNL1 RPS29 CNPY2 MTF2 SPAG9 MRPS11 SON PRMT2
